Paper: PMC11834525
Source: Rummagene, which extracts columns of genes from supplementary tables. Genes are given as human symbols even where the study used another organism, and not in the table's order.

Column: KNCL_16_2449520.nxml-Table_1-Gene
Genes (13): RAE1, NUP107, SEC13, NUP153, NUP62, TPR, NUP155, AHCTF1, NUP50, NUP133, GLE1, NUP93, NUP210

Column: KNCL_16_2449520.nxml-Table_2-Gene
Genes (13): LEMD2, LMNB2, LEMD3, NUP85, LMNB1, SYNE1, NUP188, LBR, NUP107, LMNA, NUP93, NPC1, GLE1
